Paper: PMC7870868
Gene lists read by software from the paper's tables and supplementary files (Rummagene). Names were converted to human gene symbols, whatever the organism studied; row order is not kept.

Column: fonc-10-597996.nxml--Gene_symbol
Caption: = 1.801, 95%CI: 1.409–2.303, and p < 0.001 were related to poor prognosis ( **Table 2**)  Association between genes expression and overall survival in HCC patientsA.HNRNPMSNRPERRS1BOP1SNRPBEZH2ILF3B.
Genes (7): RRS1, HNRNPM, EZH2, ILF3, SNRPE, BOP1, SNRPB
